Gene lists read by software from the paper's tables and supplementary files (Rummagene). Names were converted to human gene symbols, whatever the organism studied; row order is not kept.

Genes (17): ERCC2, BRIP1, PMS2, MSH6, MLH1, CEP57, FANCM, EZH2, PALB2, BRCA2, KIT, BLM, FANCL, CDH1, APC, CHEK2, MSH2
Column: bjmg-22-005.nxml--Gene
Caption: the whole, deleterious variants were detected in 28/41 (68.0%) patients with polyposis (Figure 3, **Table 2**)  Summary of clinical data and molecular defects detected in 41 patients with polyposis syndromesAPCBMPR1A;KITFLCNunknownBIMPR1AMUTYHMUTYH; FANCLNTHL1NTHL1;RUNX1BLMCHEK2ATMMRE11AMRE11A;BLM;DIS3L2PALB2POLEFH

Genes (14): ATM, MUTYH, APC, CHEK2, BLM, POLE, RUNX1, FH, FLCN, MRE11, KIT, NTHL1, PALB2, DIS3L2
Column: bjmg-22-005.nxml--Affected_Gene

Paper: PMC6956642
